Paper: PMC9636578
Gene lists read by software from the paper's tables and supplementary files (Rummagene). Names were converted to human gene symbols, whatever the organism studied; row order is not kept.

Column: mmc2.xlsx-Sheet1-Gene
Caption: Table S2
Genes (192): NPM1 ITSN2 PKM BTLA SLC38A2 DYRK1A SHC1 PIK3CD TAGLN2 SSBP1 GATAD2B CDV3 GAB2 HIPK1 LAX1 NCK1 IQGAP1 CBLB CDK1 HVCN1 DOK3 CCDC88A SLC39A3 LAPTM5 RPS3 LAMTOR1 RPL3 ANKRD13A HDAC1 SIGLEC5 ATP1A1 HSPA4 DCP1B HSP90AB1 MX1 CBL OCIAD1 SLAMF6 NLN FES ACSL5 TIMMDC1 WAS DAPP1 PEAK1 FAF2 PTPN22 SEC16A CDK16 ARHGAP35 CFL1 GAPT HGS LDHA INPP5D CD79B FCMR DOK1 THUMPD2 SIT1 BCAR1 MAPK12 ROCK2 JAML MAPK3 SIGLEC10 PES1 ACTR3 LILRB4 INPPL1 SYK PTPN11 KIAA1217 RFTN1 PRKCD HNRNPA1 TTYH2 GDI2 MAPK9 PDLIM1 MPZL1 PLCG2 BTK GIT1 CLTC PTPN6 UBE2E1 MYO1E ARAP1 LAT2 HIPK3 ACTR10 WASL EPN3 SIGLEC6 DDX3X PYGB TBC1D5 PTBP1 NAP1L4 CCDC50 RPL10A NUDT5 BMP2K WDR1 CTTN ANXA2 GOLGA3 LNPEP FCRL3 EIF1 SCAMP1 ACTB CD84 PRP4K RAN FRK LYN ELP3 COPA RPS10 NCK2 SND1 SPTBN1 ESYT1 CACYBP MYO1G FCRL5 MAPK1 AHNAK TNK2 CLEC17A CALU VAV1 CD5 RPS3A PPP1R12A PGAM1 DNAJA1 GAB1 SCAMP3 IRF4 CD74 EPB41L5 HSP90AA1 CXXC1 SASH3 NAA15 EPRS1 PI4KA LCP1 GAREM1 PTPN1 PKP3 DYRK2 FAM107B HNRNPA2B1 PPP1CA BLNK MAPK7 CD226 ZNF598 PIK3R1 LILRB1 PAG1 MAPK11 PTPN18 NEDD9 GSK3A SRP14 TOM1 PRAG1 SNRNP70 ENO1 RPS2 SRC EEF1A1 STAT3 CALM1 ERBIN HCLS1 ATP2B2 GAB3 PIK3AP1 CORO1C CD19 CHN2 ARAP2 TMEM192 SH2D3C MAPK14 DDX47
